Source: Rummagene, which extracts columns of genes from supplementary tables. Genes are given as human symbols even where the study used another organism, and not in the table's order.

Genes (14): CDH11 CDH20 CDH4 CDH6 CDH7 CDH8 PCDH1 PCDH10 PCDH11X PCDH17 PCDH18 PCDH7 PCDH8 PCDH9
Column: 1471-2202-10-153.nxml--Unnamed_0; 1471-2202-10-153.nxml--Cadherin
Caption: as described by Krishna et al. [42]. The complementary DNA fragments of 1.1 to **3**  Size and accession number of the cadherin fragments used for in situ hybridizationCDH4CDH6CDH7CDH8CDH11CDH14CDH20PCDH1PCDH7PCDH8PCDH9PCDH10PCDH11PCDH17PCDH18

Paper: PMC2811116
